Paper: PMC4868026
Source: Rummagene, which extracts columns of genes from supplementary tables. Genes are given as human symbols even where the study used another organism, and not in the table's order.

Column: 11689_2016_9147_MOESM2_ESM.xlsx-TableS2e-Gene_distance_a
Genes (9): UBASH3B, CHRNA7, CNTNAP2, MSRA, NEGR1, PCDH11X, VWA3B, CSNK1A1, IMMP2L
